Source: Rummagene, which extracts columns of genes from supplementary tables. Genes are given as human symbols even where the study used another organism, and not in the table's order.

Genes (268): IL6 CD38 HSD11B1 PKM BMP2K IL2RA EXOC6 IRF1 TNFRSF11B IFNGR2 ANKRD22 PRDX1 STEAP4 CSF3 MMD TACSTD2 NCOA4 COL4A1 IL1A IL1B TPK1 SPAG4 COL23A1 NAB1 FCN1 SPIB RUNX2 FCGR2A IL17B CAPZA1 C2CD4B KIR3DL1 SPCS3 REPS1 FCRL5 SLC35F2 SETD7 TNFSF9 HSDL2 IARS1 CTSC MRC1 ADRM1 EIF4A1 MMP12 NFE2L3 STAT5B CXCL6 PSAT1 MAK ALDH9A1 FPR2 CXCR1 DUSP14 CXCL1 FPR1 NOCT DBNL CYP27B1 C1orf54 SORL1 RRP12 IL15RA ACP5 C1GALT1C1 CSF3R DOCK9 VDR DOC2B ADGRE3 LGALS1 LAIR2 BMP6 LRRC32 IL18 GPT2 TNFRSF12A TRIB2 CEBPA EIF3M CCL7 ERI1 SIGLEC9 CXCL3 IL13RA2 CCR10 CCL4 CD70 PTGS2 IL13 SIGLEC5 FCAR CXCL2 TNFAIP6 CLEC1A VTCN1 THEMIS2 CD276 IFNAR2 NOTCH3 AMT CXCL10 LAX1 ENTPD5 CHST15 TREML4 IL26 SRA1 THBD SELP RAE1 KRT23 TMT1A DHFR PNOC IFITM2 LAMC1 GPX1 CD44 NUCB2 SEC14L1 TNFRSF18 RNASE2 TOX4 CASP1 IGF2 PSMC4 TNFRSF10D KDR TAP1 LYPD6B MNDA HLA-A PROK2 TGFBI GMPR IFNGR1 ATP5MG LTK S100A8 FURIN IFNG HLA-F IL6ST SELE IL17RB IL6R COL5A3 CXCR2 FFAR2 CD55 DAB2 PDIA4 IL1RN ACADM ADCY9 CAPG S100A12 STAT1 HS3ST1 VNN2 TREM1 IL33R CASP5 CDK5 IL23A ENG TGFBR1 CLIC3 DEPDC5 IDO1 AQP9 IL5 IL3RA CCL26 ERBB3 NFKBIA IL1RAP RTKN2 IL11 CD59 DAZAP2 CCL2 MPZL1 PDPN SOCS2 HLA-C CDHR1 LDB3 SPAG9 SH2D6 S100A9 CHST2 ANXA5 CADM1 CXCL16 HLA-G NOL11 VNN1 HLA-E CDH3 PLAU NDFIP2 CSF2 OSBPL1A CCL3 CCL20 CXCL11 HLA-B IRF4 MARCO PIWIL2 IL1R1 HTATIP2 B2M FSTL1 STING1 NOS2 FCGR3B CXCL5 TAPBP WNT5B TNFAIP1 PAG1 SMAD4 RGS16 HHLA2 IL24 TGFA DUSP6 HAPLN3 SPP1 ABAT CCR1 TGFB3 ENC1 PDCD6 IGFBP5 SDCBP HK3 NRP1 IL17D CD47 TNFRSF17 NPL CCL3L3 CXCL8 CMKLR1 CXCL17 ACSL4 PORCN IL4R TNFRSF6B ILF2 MMP25 CD274 PDGFRL HFE TNFRSF10A DYRK2 TNFSF13 FCGR3A GZMB STAT5A NOL4 FGF7 GFPT2 TNFRSF10C
Column: medi-102-e35277-s004.docx-0-Gene_Name

Paper: PMC10615406
